Gene lists read by software from the paper's tables and supplementary files (Rummagene). Names were converted to human gene symbols, whatever the organism studied; row order is not kept.

Genes (9): CREBBP EGFR ITPR1 NCOR1 NOTCH2 NPC1 RB1 SEPTIN9 SMAD1
Column: mmr-05-04-1116.pdf-1-Gene; mmr-05-04-1116.nxml--Gene_symbol
Caption: fractions isolated from Tca8113 cells, among which 9 genes are involved in CSC biology (**Table I**)  Differentially expressed cancer stem cell-related genesITPR1NOTCH2NCOR1RB1CREBBPSMAD1NPC1EGFRSEPT9

Paper: PMC3493091
